Paper: PMC3215730
Source: Rummagene, which extracts columns of genes from supplementary tables. Genes are given as human symbols even where the study used another organism, and not in the table's order.

Column: pone.0027789.s007.pdf-0-Unnamed_4
Caption: of these proteins are reported in the database to interact with cellular PDZ proteins (**Table S3**)  PDZ-binding human proteins bearing NS1 PL II homologous domains and their cellular ligands. (PDF)  Click here for additional data file
Genes (6): CASK DLG1 TJP1 PDLIM4 LIMK1 MPP3
